Paper: PMC4588501
Gene lists read by software from the paper's tables and supplementary files (Rummagene). Names were converted to human gene symbols, whatever the organism studied; row order is not kept.

Column: 12935_2015_Article_247.nxml--Target_genes
Caption: miR-**1**  Validated targets for miR cluster 143/145 with their cancer-related functionmiR-143KRASMACC1TLR2DNMT3AAktERK5Bcl2SurvivinARHGEF1ARHGEF2FNDC3BCox2MMP-13Lmk1miR-145Cateninδ-1DFF45VEGFc-MycPAK4IRS1IRS2YESSTAT1Fascin-1SWAP70ERGCD44Oct4KLF4CDK4CDK6p70S6K1Muc-1RTKNJAM-AERαRREB1HDAC2Ets1N-cadherinE-cadherinEGFRNUDT1ROCK1FLT1PAK1CBFβPPP3CACLINT1SOCS7IlkANGPT2NEDD9MMP-11CTGFADAM17ADAM22Abcg2ADD3Sox9Sox2NanogPLAURSPOCK3SLC7A5AKT3miR-143 and miR-145KLF5Myo6GOLM1CD133IGFIRMDM2PAI-1HK2N-rasERBB3
Genes (52): ADAM17 ADAM22 ADD3 AKT3 ANGPT2 ARHGEF1 ARHGEF2 CCN2 CD44 CDK4 CDK6 CLINT1 DFFA DNMT3A EGFR ERBB3 ERG FLT1 FNDC3B GOLM1 HDAC2 HK2 IGF1R IRS1 IRS2 KLF4 KLF5 KRAS MACC1 MAPK7 MDM2 MMP13 MYC NEDD9 NRAS NUDT1 PAK1 PAK4 PLAUR PPP3CA PROM1 ROCK1 RREB1 RTKN SERPINE1 SLC7A5 SOCS7 SPOCK3 STAT1 SWAP70 TLR2 VEGFA
